Paper: PMC9478582
Source: Rummagene, which extracts columns of genes from supplementary tables. Genes are given as human symbols even where the study used another organism, and not in the table's order.

Column: fbioe-10-932936.nxml--Gene
Caption: Chemistry (Cohen, 2020). At present, CRISPR-Cas9 has been applied to some iPSC-based CNSM models (**Table 1**)  Application of brain organoid models and/or CRISPER-Cas9 in CNSMCDK5RAP2TREX1PTENSTRADA16p11.2 regionRAD9BRAB39bFMR1OCLNCPAP-E1235VSURF1HEXB
Genes (9): HEXB, FMR1, SURF1, CDK5RAP2, OCLN, RAD9B, TREX1, STRADA, PTEN
